Paper: PMC11219896
Source: Rummagene, which extracts columns of genes from supplementary tables. Genes are given as human symbols even where the study used another organism, and not in the table's order.

Column: 41467_2024_49362_MOESM1_ESM.pdf-68-C12
Genes (11): TBL1XR1, C5, SUPT20H, POLR3E, C2, CKLF, C6, C4A, NUCLEOLIN, C3, BBS9

Column: 41467_2024_49362_MOESM1_ESM.pdf-68-C11
Genes (9): POLR3F, C7, POLR3G, NUCLEOLIN, C6, PLAC8, C2, C12orf57, C3

Column: 41467_2024_49362_MOESM1_ESM.pdf-77-C4
Genes (5): BBS9, TBL1XR1, C3, C2, C5
